Source: Rummagene, which extracts columns of genes from supplementary tables. Genes are given as human symbols even where the study used another organism, and not in the table's order.

Genes (280): ACBD4 ACY1 ADAMTS2 AGBL5 AMDHD2 ANKZF1 ANO10 ANOS1 ANXA13 AOC1 AP4E1 ARID5A ARMC6 ASB10 ASCC2 ASH2L ATP6V0A4 ATP6V1F ATPAF2 AUP1 AVL9 B3GAT3 BAG5 BLOC1S1 BTBD17 BTG2 BUD23 C1R CABLES2 CAMK1 CBFA2T2 CCNT2 CD40 CHGB CHST3 CLCN3 CLSTN2 COL19A1 COL1A2 COL6A2 COPZ1 COX19 CPB1 CPSF4 CPT1A CSMD3 CTU2 CYB561A3 CYP4A22 CYTH3 DAP3 DAPK3 DDC DECR2 DHCR24 DHDH DHPS DHX16 DNAJC14 DNAJC27 DNMT3A DOHH DPH1 DPH2 DTX3 DUSP4 EIF3I ELOF1 ELP3 EMC8 EMILIN3 ENG ETHE1 EXOSC5 F8A3 FAM171A2 FAM184B FAM81A FAR2 FDX2 FEM1C FHIT GAMT GAP43 GMEB2 GNMT GPRC5B GRAMD2A GRID2 GRM4 GSDMA GTF2H5 GUSB HAND2 HDAC7 HELB HENMT1 HFM1 HHIPL1 HMGCR HNRNPA1 HSF1 HTATIP2 IFI27L2 IGBP1 IL17RC IL17RD IL6R IMPACT INTS11 IPPK IQCJ ITM2B ITPA KANSL2 KCNAB2 KCTD21 KIAA0930 KLHDC8B KLHL12 LAMTOR5 LDLRAD3 LHFPL4 LIG3 LLPH LMAN2 LMF2 LOXL1 LOXL4 LRP1B LRRC10B LTK LURAP1 LYSMD1 LZTS2 MCRIP1 MED8 METTL15 MFSD12 MNAT1 MOGS MORN4 MRPL10 MRPL17 MRPL45 MRPS24 MSANTD1 MSL1 MST1 MTMR14 MTO1 MUL1 MYBPC3 N4BP2L2 NAXE NDUFA11 NDUFV1 NEDD8 NEK3 NF2 NIP7 NKIRAS1 NOB1 NRAP NUDCD3 NUDT16L1 OPCML OTUB1 P2RX6 PANK2 PANX3 PARPBP PC PEMT PEX12 PFN1 PGAP3 PGF PHPT1 PHYKPL PIH1D1 PIK3CD PIP4K2C PNLIPRP3 POLR2H POLR3C POLR3D PORCN POU1F1 PPP1CA PPP6R2 PRCC PREB PRODH PRPF3 PSMA5 PSMB6 PSMD4 PSMG1 PTCHD4 RAB32 RABEPK RABGGTA RAD23A RARB RASAL1 RBM14 RELL2 RELN RFC5 RHOU RLF ROMO1 RPS10 RPS13 RPS27 SARS2 SCUBE1 SCUBE2 SCYL3 SERPINB6 SIRT6 SKIC3 SLC16A14 SLC26A7 SLC36A4 SLC40A1 SLCO1B1 SMARCD3 SNTB2 SP3 SPEN SPON1 SRPRB SS18L1 SSR2 ST6GALNAC4 STIP1 STUM SYT12 TAF11 TAGAP TAMALIN TANGO6 TARBP2 TBCB TBX4 TDRKH THBS2 TIMM10B TLCD1 TLX2 TMED3 TMED4 TMEM115 TMUB1 TNFAIP6 TNNC2 TPCN2 TPP1 TUT1 TYSND1 TYW2 USP21 VMA22 WDR18 WDR19 WDR45 WDR54 WDR81 WNT3A WRAP53 WWC2 YKT6 YRDC ZC3HC1 ZDHHC9 ZNF414 ZNF821 ZP3
Column: 42003_2024_7370_MOESM2_ESM.xlsx-TES_LHS-Gene

Genes (12): CCDC141 CCDC39 CHN1 COL13A1 DNAJC15 FER1L6 FLOT2 KLF4 KY PIK3C2G THBS1 TSNAX
Column: 42003_2024_7370_MOESM2_ESM.xlsx-HEA_spring-Gene

Genes (262): ABCA9 ABCC6 ABHD2 ACACB ACSS2 ADAMTS10 ADAMTS2 ADORA1 AGL ANKRD1 ANKRD9 ANKS1A APBA2 APLNR APMAP AS3MT ATOH8 ATXN7 B4GALT5 BAG3 BMAL1 BUB1 C1QA CAB39L CAMKK1 CAMKK2 CAPZA2 CASK CBY2 CCDC102B CCDC80 CD82 CDC42EP1 CDK5RAP2 CDON CEP97 CHAC1 CHSY1 CLDN11 CLIP1 COA7 COL13A1 COL18A1 COL1A2 COL3A1 COL5A1 COL6A1 COL6A2 COPS5 CREBRF CRIP2 CTPS2 CUX2 CXCL12 CXXC5 CYGB DAP DBN1 DBNDD2 DCTN1 DDIT4 DGAT2 DNAJB6 DNAJC15 DOCK5 ENTPD6 ENTPD8 EPHB3 ERBIN ESM1 ETS2 FAS FBLN1 FBLN2 FBXL3 FBXO39 FDPS FER1L6 FGD6 FHIP2A FKBP10 FKBP5 FLOT2 FLT4 FOXO3 FRZB FTL FXYD2 GABARAPL1 GAL3ST1 GGT5 GJA5 GJB6 GLI3 GM2A GMNN GOLGA4 GPCPD1 GRB10 GRM4 GTF2H5 HAVCR2 HBP1 HEY1 HSPB9 HTRA1 IGFBP5 IL1R1 IL34 IP6K2 IP6K3 ITGA11 ITGB2 ITM2B ITM2C JAKMIP1 KCNA3 KCNN3 KCNT2 KLF2 KLF4 KLHL38 KLHL42 KY LAMA4 LDB3 LGALS2 LHFPL5 LIMA1 LMNB2 LMOD2 LONRF1 LRRC17 LTBP1 MAGI3 MALT1 MAP1LC3A MAPRE2 MARCKS MB MBD3 MEGF6 MEGF9 METTL5 MIGA1 MKNK2 MORF4L2 MTSS1 MXRA8 MYBPHL MYLK4 MYORG MYOT MYOZ2 MYOZ3 NAV2 NEURL1B NID1 NID2 NKX6-3 NPTX1 NR1D2 NRARP NT5C NUAK1 NUP210 OTUD1 OXSM P3H2 PAG1 PAMR1 PCDH18 PCMTD1 PDE2A PDE4D PDE8A PDGFB PDLIM3 PDPN PER3 PGM1 PGM5 PI16 PIGT PLB1 PLIN4 PLXNA1 PLXNA4 PLXNB2 PLXND1 PNPLA2 PNPLA8 PPHLN1 PPP1CB PPP1R3B PPP1R9A PPP4R2 PRELP PREX1 PSMA2 PSMD4 RASGRP3 RGS16 RGS7BP RND3 RNF144A RYR2 SCARF2 SELENOI SELENOK SEMA4G SEPSECS SEPTIN9 SERPIND1 SERPINF1 SETBP1 SGTB SHC3 SHROOM3 SLC12A9 SLC25A17 SLC2A11 SLC39A14 SLC7A6 SMOX SMYD4 SNTB1 SORBS3 SPARC SPATA18 SPON2 SRD5A3 STX18 SYNDIG1 TBC1D15 TEF TEK THBS1 TLCD1 TLNRD1 TMC7 TMEM63B TMEM71 TMSB15B TNFAIP2 TNFSF10 TOB1 TSNAX TWF2 TXNIP UBE2B UCK2 VAV2 VPS13D VWA8 WDR83OS ZBTB16 ZBTB32 ZFAND5 ZFP36L1 ZRANB1 ZYG11A
Column: 42003_2024_7370_MOESM2_ESM.xlsx-HEA_LHS-Gene

Genes (232): ABCC6 ABCG1 ACAA2 ACAD11 ACSL1 ADGRG4 ADSS2 AIFM3 AKR7A2 AMACR AMD1 AMPD1 ANKRD34B ANKS1A ANO6 APBB3 APLNR APMAP AS3MT ASB2 ATL1 ATOX1 B3GALT2 BAMBI BEND7 BICD2 BIRC3 BTD CACNA2D1 CAPN11 CCDC141 CCDC80 CD82 CDADC1 CDC37L1 CDC42EP3 CDH8 CDK5RAP2 CDON CEP43 CHAC1 CHCHD10 CIDEA CMTM7 CNOT7 COL15A1 COL1A2 COL3A1 COL5A1 COMT CPAMD8 CPEB4 CPT1A CREBL2 CREBRF CRTAC1 CTBS CYLD DAD1 DAPK2 DBN1 DBNDD2 DDIT4 DHFR DNAJC15 DRG1 DUSP8 ECE2 EEF1AKMT2 EFCAB14 EHHADH ERP29 FAM168A FAM181A FCSK FDPS FERMT2 FKBP5 FOXO3 FRMD6 GAD2 GAL3ST1 GAMT GAS2L1 GINS3 GMNN GRN GSTZ1 HACD1 HEMK1 HEXA HK2 HM13 HNMT HSPA5 HSPB9 HYI IAH1 IL1R1 IP6K2 JPH1 KLF9 KLHL1 KLHL42 LAMA4 LANCL2 LCORL LOXL4 LRP12 LRRC1 LRRC58 LSMEM1 LTBP1 LUM MAP7 MB METAP1D METTL18 METTL26 MFHAS1 MFN2 MITF MKNK2 MLF1 MORF4L2 MPG MTHFD2 MTHFS MYG1 MYO5B MYOT NAA16 NECAB2 NFE2L3 NICN1 NID1 NID2 NIPSNAP3A NPM3 NSMF NUDT4 NXPH2 OCLN OSER1 PCSK6 PDE2A PDE4D PDIA6 PDP1 PDZD11 PER2 PER3 PGM3 PHEX PHTF2 PI16 PIEZO2 PIGC PIK3R4 PLXNB2 PM20D2 PNPLA8 PODXL PPDPFL PPIG PPP1CB PPP4C PSMA2 PTAR1 PTN PTPRG RAB41 RAD51D RANGAP1 RAPGEF4 RCAN2 RD3L RDH10 RELT RGS6 RIMBP2 RPL3 SAMD8 SCAMP5 SCARF2 SDC1 SEMA4G SERPIND1 SGK1 SGTB SH3D19 SHC3 SLC25A10 SLC25A15 SLC5A6 SLC6A6 SLK SNX7 SPARC SPON2 SPR SPTBN5 SRD5A3 SREK1 SRR ST8SIA6 STAM SULT1B1 TAFA3 TANC1 TESK1 TGFBI TIMM10 TMED8 TMEM41A TMEM71 TNFSF10 TRAPPC4 TRIM28 TRMT9B TSPAN13 TXNDC15 WFDC1 YAF2 YJU2 ZBTB16 ZBTB32 ZC3H7B ZDHHC2 ZNF423 ZRANB1 ZYG11A
Column: 42003_2024_7370_MOESM2_ESM.xlsx-HEA_storm-Gene

Genes (15): ATP8B1 CARD10 CYP1B1 DUSP1 ETV4 FBXO32 FKBP5 GPD1 KLHL38 MFAP5 MGP NEK6 PER3 RHPN2 SLC25A48
Column: 42003_2024_7370_MOESM2_ESM.xlsx-HYP_LHS-Gene

Genes (31): AHSG ALDOB CCKBR CPS1 CRY1 ETV4 FBXO32 FGB FKBP5 FLT3LG GPD1 HEBP2 KLHL38 MAT1A MFSD2A MMP11 NR1D1 PCK1 PDRG1 PER2 PER3 PIGR PIH1D1 RGS2 RTKN TAC3 TBC1D2 UCN3 WDR45 XDH ZBTB32
Column: 42003_2024_7370_MOESM2_ESM.xlsx-HYP_storm-Gene

Genes (105): ABCA1 ABHD2 ADAM11 AFMID AGMAT AGPAT3 ALDH9A1 ANKRD42 ARMC7 ATF3 ATG13 BBOF1 BMAL1 C8A CCNA1 CFAP44 CLPS CMPK1 CNTRL CP CREB3L3 CS CTCFL DGKB DLAT DUSP1 EGF ELOVL5 ELOVL6 FABP7 FASN FGA FGB FGG FSAF1 GBE1 GLB1L GNPAT GREB1L HSF2 HSPB9 HSPBAP1 ITM2B KCNT2 LDHA LPCAT3 LPIN1 MCM8 MDH1 ME1 MGST3 MT3 MT4 MTR NDRG1 NOXA1 NR1H4 NT5C NUDT13 NXPE3 OSGIN1 PAPSS2 PARD3 PC PDCD2 PDHA2 PGA5 PHACTR3 PIGR PIP4K2C PLCXD1 PPDPFL PPP1R1C PPP1R3G PRSS35 RAB34 RD3 REEP6 RGN RXRG RXYLT1 SAMSN1 SCD SECISBP2L SIX4 SLC20A1 SLC22A3 SLC22A5 SLC23A2 SLC6A9 SPG21 SRC STARD13 TCAIM TDRD1 TERF2IP TKFC TLCD1 TMEM135 TSR1 TTC39C VWCE WFDC8 WWP1 ZNF385B
Column: 42003_2024_7370_MOESM2_ESM.xlsx-LIV_spring-Gene

Genes (238): ABCC2 ABCG5 ABI3 ABL2 ACACA ACAT2 ACLY ACO1 ADAM11 ADAM19 ADAMTS2 AGPAT3 AGT ANKRD44 ANLN ARAP1 ARMC7 ASPG ATIC ATP1A1 ATP2A3 AVPR1A BCL2A1 BIN1 BMAL1 BORA BORCS8 BRCA1 BUB1 C1QA C21orf58 CBX7 CCDC18 CCNA2 CCNB3 CCND2 CCNE2 CCNYL1 CCT6A CD276 CD38 CD4 CDADC1 CDC45 CDCA3 CDCA7 CDCA7L CDK1 CDK2 CDK6 CDT1 CENPI CENPU CEP152 CEP55 CHEK1 CHTF18 CIMAP1B CKAP2 CKS2 CLMN CMTM7 COG2 CSRP2 CXXC4 CXXC5 CYBB DCLK2 DIAPH3 DLGAP5 DNA2 DOCK2 DOCK8 DTL E2F1 E2F2 E2F7 ECT2 EEF1A1 ELMO1 ELOVL5 EPB41L2 EPHB3 ERRFI1 ESR2 FAAH2 FAM234B FANCI FASN FKBP5 FRRS1 FST GINS2 GK2 GMPS GSTA2 GYG2 HELLS HK2 HMMR HPCAL1 HPD HSF2 HSPBAP1 HYCC1 ICOSLG IFITM10 IL33R INPP5D IREB2 IRF8 ITGAV ITM2B JAK3 KIF15 KIF20B KIF23 KIF4B KIT KNL1 LCK LCP1 LIME1 LIPC LMNB1 MAP1LC3A MAP3K15 MAP4 MARCKS MAST3 MCM2 MCM3 MCM4 MCM5 MCM6 MEAK7 MELK MSH2 MSH6 MSL1 MSN MT3 MT4 MYBL1 MYBL2 MYOF NAV2 NCAPG NCAPG2 NCAPH NDC80 NDRG1 NDUFA9 NEMP1 NET1 NR1D1 OIP5 OSBPL3 PANK1 PASK PDGFB PDGFRA PER3 PHACTR3 PHKA2 PIP4K2C PLIN1 POLE POLN PRKCA PRR11 PSMD9 PSPH PTPRE RAD51 RBBP8 RERGL RHBDF1 RHBDF2 RHOBTB1 RIPK2 RPA2 RRM2 RUMY1 RXRG SAR1B SDC3 SGTA SLBP SLC19A2 SLC22A13 SLC22A3 SLC22A5 SLC25A1 SLC25A27 SLC25A6 SLC26A2 SLC26A5 SLC2A12 SMC2 SMIM33 SNAI2 SPG21 SPNS2 SPOCK3 ST8SIA5 STC2 SULT1C3 TADA2A TBX21 TDRD1 TK1 TLCD1 TM4SF4 TMEM120A TNIK TNIP3 TNK2 TOM1L1 TOP2A TRIM47 TTK TTR TYMS UBE2H UBR3 UGT1A1 UGT2A1 UGT8 UHRF1 UNG UTS2 VWA8 WDR44 WIPI1 ZBTB16 ZBTB32 ZDHHC12
Column: 42003_2024_7370_MOESM2_ESM.xlsx-LIV_LHS-Gene

Genes (1099): A2M A4GALT AACS AADAT AAMDC AASS ABAT ABCA2 ABCB1 ABCB11 ABCB5 ABCB9 ABCG5 ABCG8 ABHD17B ABHD6 ABLIM1 ACAA1 ACAA2 ACACA ACAT1 ACLY ACMSD ACO1 ACO2 ACOD1 ACSF2 ACSL3 ACSL5 ACTA2 ACTL6A ADAM11 ADAM19 ADAM28 ADAMTS13 ADAMTS2 ADGRG1 ADGRG2 ADGRG4 ADM ADO ADRB2 ADSS1 AGPAT2 AGPAT3 AGT AHSG AKR1D1 ALAS1 ALDH1A1 ALDH1A2 ALDH3A2 ALDH7A1 ALDH9A1 ALDOB ALK ALPK3 AMACR AMBP AMD1 AMDHD1 AMOTL2 AMPD2 AMPD3 AMY2A ANAPC15 ANKLE2 ANKRD11 ANKRD28 ANKRD42 ANXA7 AOAH AOPEP AP2A2 APLF APPL2 APTX AQP9 ARFGAP1 ARFGEF2 ARG2 ARHGAP11B ARHGAP29 ARHGAP5 ARHGDIB ARL4A ARL9 ARPC1B ARPC5 ARRDC4 AS3MT ASIC5 ASL ASMTL ASNS ASNSD1 ATAD5 ATF3 ATG13 ATP1B1 ATP1B4 ATP2A3 ATP5F1C ATP5MC3 ATXN10 AXL B3GALT2 B4GALNT1 BACE2 BAK1 BAMBI BASP1 BBOF1 BCKDHB BCL2L10 BCL9L BCO1 BCORL1 BFAR BGN BHLHE40 BHLHE41 BHMT2 BLTP1 BLTP3B BLVRA BMAL1 BMP3 BMPR1B BMS1 BORCS6 BRCA1 BRIP1 BTD C18orf63 C1QA C1QB C2CD2 C2CD4A C5orf24 C8A C9orf85 CA6 CACNA1S CACNA2D4 CALB2 CAPRIN2 CARHSP1 CAT CAV2 CBLN2 CBX2 CBX8 CCDC13 CCDC14 CCDC148 CCDC18 CCDC180 CCDC80 CCDC82 CCDC92B CCNA1 CCNE2 CCNG2 CCNT1 CCR4 CD4 CDC14A CDC14B CDC42EP1 CDC42EP3 CDC45 CDCA7 CDH2 CDH22 CDHR5 CDK1 CDK17 CDK2 CDK9 CDKL5 CDKN3 CDO1 CEL CELSR3 CENPE CEP15 CEP20 CFAP97 CHD2 CHEK1 CHKA CHPF CHRM2 CIAO2A CIAPIN1 CITED4 CLASP1 CLCN3 CLDN1 CLIP2 CLMN CLPS CLPX CMPK1 CMTM7 CNN3 CNNM1 CNOT12 CNOT6L CNPPD1 CNTNAP2 CNTRL COG3 COL11A1 COPB1 COQ10B COQ6 COQ8A COXFA4 CP CPB2 CPEB3 CPED1 CPT1A CRB2 CREB3L3 CREG1 CROT CS CSGALNACT2 CSNK1G1 CSRNP1 CSTF3 CTBS CTCFL CTNND1 CTSV CYB5A CYB5R2 CYGB CYP1B1 CYP2D6 CYP2U1 CYP39A1 CYP4A22 CYP4V2 CYP51A1 DAB2 DAPK2 DCAF4L2 DCLK2 DCTN4 DCTN6 DDB1 DDIT4 DDX3X DEK DENND11 DENND2B DENND5B DEUP1 DGAT2 DGCR2 DGLUCY DHCR24 DHFR DHRS3 DHRS7 DHX38 DIAPH2 DIO1 DIO3 DIXDC1 DLAT DLGAP5 DLL4 DNA2 DNAAF2 DNAJA1 DNAJB11 DNAJC28 DNAL1 DOK7 DPP7 DPP9 DPY19L4 DPYS DRAM2 DTL DUSP10 DUSP16 DUSP3 DUSP8 DVL1 DYDC1 DYNC1H1 DYNC2LI1 E2F1 E2F2 E2F3 E2F6 EDC4 EGFR EIF4EBP1 EIF4G1 ELAPOR1 ELL ELMO3 ELOVL1 ELOVL2 ELOVL5 ELOVL6 ELP6 EMG1 ENAH ENO2 ENPP6 ENTPD5 EPHA2 EPHB3 EPSTI1 ERC1 ERG28 ERI2 ERN2 ERP29 ESR1 ETNK1 ETNPPL ETV5 EVI5 EWSR1 EXOC6 EXPH5 EZH2 F2 F7 F9 FABP7 FADD FADS1 FADS2 FAH FAM107A FAM114A1 FAM114A2 FAM135A FAM20B FAM217B FAM3D FAM89A FAM8A1 FAM91A1 FANCG FANCI FANCM FASN FBP1 FBXO16 FBXO21 FBXO42 FCER1G FCHO2 FCHSD1 FCSK FGF23 FHIP1A FHIP1B FHIP2A FHIT FILIP1L FITM2 FLII FLNB FRMD4B FRRS1 FRY FSTL4 FTH1 FUBP3 G3BP1 GABRR2 GALNT9 GARRE1 GART GAS2L1 GAS2L3 GBE1 GCH1 GCLC GDA GDF15 GGA3 GGH GHR GID8 GIN1 GINS2 GJB2 GJB6 GLDC GLTP GLUL GNG10 GNL3 GNMT GNPAT GOLT1A GORASP1 GORASP2 GPAM GPD1 GPR157 GPR160 GPRC5A GPT2 GPX7 GRAMD2A GRB14 GREB1L GRIA1 GRN GSTA4 GYPC H1-0 H6PD HACD2 HAL HAO2 HAP1 HBA1 HCK HCLS1 HDAC11 HDAC3 HDAC9 HDC HDGF HEBP1 HECTD2 HECTD3 HELLS HEMGN HEMK1 HERC1 HINT2 HIP1R HIPK3 HM13 HMGCL HMGCR HMGCS2 HMOX2 HNRNPLL HOGA1 HOOK1 HOOK2 HOPX HP1BP3 HPCAL1 HPD HPGDS HPS1 HPS4 HRAS HRG HSD17B13 HSF2 HTRA1 HUWE1 HYI IAH1 IARS1 IBA57 ID3 IDI2 IER3IP1 IFI30 IFITM10 IFT52 IGFBP1 IL13RA1 IL15 IL1R2 IL4R IL6R INF2 INSIG1 IP6K2 IPCEF1 IRS4 ISCA1 ITGA4 ITGA7 ITGB3 ITPR1 ITSN2 IVNS1ABP IYD JADE1 JUND KATNAL1 KCNF1 KCNG3 KCNJ11 KCNN3 KCNQ1 KCTD1 KCTD14 KDELR2 KDM3A KDSR KEL KERA KIAA0930 KIAA1191 KIAA1671 KIAA1755 KIF13B KIF15 KIF1B KIFC2 KIT KLC2 KLF15 KLF2 KLF6 KLHDC10 KLHL38 KLRG1 KMO KNL1 KRTCAP3 KYNU LAMB2 LAMTOR1 LAPTM4A LARP1B LAYN LCLAT1 LCP1 LDB3 LDHA LDHB LGALS2 LGMN LHFPL5 LIFR LIMA1 LIMK2 LIN9 LIPI LMBR1L LMBRD2 LMNA LONRF2 LPCAT3 LPIN1 LRP2 LRRC10 LRRC27 LRRC39 LRRK2 LRTM2 LSM11 LUC7L LYN MACROD2 MACROH2A2 MADD MAF MAFF MAGI3 MAMDC4 MAN1A1 MAOB MAP1S MAP3K13 MAP3K14 MAP3K20 MAP3K7CL MAP3K9 MAPK9 MAPRE1 MARCHF3 MARCHF8 MARK1 MAST2 MAT1A MBOAT1 MCCC2 MCF2 MCF2L2 MCM2 MCM3 MCM4 MCM5 MCM6 MDH1 ME1 MEAK7 MEGF9 MEIOB METTL27 METTL9 MFAP3L MFSD8 MGST1 MIA2 MICAL2 MICAL3 MID1IP1 MIF MISP MKKS MMAB MMUT MOSMO MPC1L MPHOSPH8 MPRIP MST1R MT3 MT4 MTCH2 MTHFS MTMR7 MTR MTSS1 MTTP MVD MVK MYC MYH15 MYH9 MYO1E MYOM3 MYOZ3 NACC2 NADK NADK2 NAGA NAV2 NAXD NCAPD2 NCAPG2 NCEH1 NCKIPSD NCOA4 NCOA5 NCOR2 NDFIP2 NDUFA8 NDUFS7 NEIL2 NEIL3 NEK4 NET1 NFE2L2 NFIB NFIC NHERF2 NLK NLN NME5 NMRAL1 NOC2L NOCT NOD1 NOS1AP NOTCH2 NOTUM NPC1L1 NR1D2 NR1H3 NR1H4 NR1I3 NRIP1 NRSN1 NT5C NT5C2 NT5DC3 NUCB2 NUDT3 NUDT4 NXPE3 OAT OBSCN OGDH OIP5 OLAH OLFML2B ORMDL1 OSBPL7 OSGEPL1 OSGIN1 OTOP3 OXSR1 PAH PAICS PAIP1 PAK1 PALMD PAN2 PANK3 PAPSS2 PARD3 PARD6G PARN PARP1 PASD1 PASK PC PCBP4 PCK1 PCMTD1 PCOLCE2 PDE1A PDE4B PDE8A PDGFRA PDHA2 PDIA4 PDK1 PDK4 PDLIM3 PEBP1 PER2 PER3 PEX6 PFKFB2 PFKFB4 PGA5 PGK2 PGRMC2 PHC3 PHF24 PHGDH PHKA2 PHKG1 PHLDA2 PHLDB1 PHLPP1 PHLPP2 PI4K2A PIGR PIK3C2A PIK3R1 PIKFYVE PITPNB PKLR PKN2 PLA2G6 PLBD1 PLEKHA8 PLEKHJ1 PLG PLIN4 PLPP1 PLXNA4 PMS1 PNPLA2 POLE POLN POLR2C POLR2H POR POSTN PPARD PPARG PPARGC1A PPAT PPDPFL PPFIA4 PPFIBP1 PPM1K PPP1R1C PPP1R3C PPP1R3D PPP2R5E PPTC7 PRCP PRDM15 PRDX1 PRDX6 PRKCA PRMT7 PRODH PROS1 PROZ PRPSAP2 PRSS35 PSMA2 PSTPIP2 PTDSS1 PTK7 PTMA PTN PTPN1 PTPRB PTPRS PTPRZ1 PYCR3 R3HDM1 RAB10 RAB23 RAB25 RAB34 RAB43 RAB5B RABIF RAD51 RAD52 RAD54L2 RAI1 RALGPS2 RANGAP1 RAP1GAP RAPH1 RARA RARS2 RASEF RASGRF1 RASSF6 RASSF8 RBM19 RBM38 RBM47 RBP7 RBPMS RDH11 RDH16 REEP4 REP15 RET REXO1 RFESD RFXANK RGN RHEB RHOB RHOD RHOF RHPN2 RIMS1 RIMS4 RMDN2 RMI1 RNF123 RNF144A RNF168 RNF175 RPA1 RPS6KA2 RPUSD3 RRAGD RRAS RRM2 RRP9 RWDD2A RXRA RXRG S100A10 SAMD4A SAT1 SC5D SCAP SCARB1 SCD SCOC SDC2 SDC3 SDR42E1 SDSL SEC14L2 SEC16B SEC23IP SEC24A SEC31A SEC62 SECISBP2L SELENOI SEMA4B SEPTIN12 SERPINC1 SERPIND1 SETD6 SETDB2 SFMBT1 SFXN1 SFXN3 SGK1 SGMS1 SGMS2 SGSM2 SGSM3 SGTB SH2B1 SH2D4A SH3BGRL2 SH3BP1 SHMT1 SIK1 SIK2 SIM2 SIPA1L2 SIRT6 SIX4 SLA SLC12A1 SLC12A5 SLC16A10 SLC16A2 SLC16A6 SLC17A5 SLC19A1 SLC20A1 SLC22A3 SLC25A1 SLC25A13 SLC25A22 SLC25A25 SLC25A27 SLC25A29 SLC25A44 SLC26A2 SLC2A1 SLC2A12 SLC2A2 SLC2A6 SLC35D2 SLC35E2B SLC38A4 SLC38A7 SLC39A3 SLC41A1 SLC46A1 SLC51A SLC52A3 SLC60A1 SLC66A2 SLC6A6 SLC6A9 SLC7A2 SLC7A6 SLF2 SLMAP SMC2 SMYD5 SNTA1 SNX25 SOWAHC SPAG9 SPC25 SPG21 SPTAN1 SRC SREBF1 SRGN SRXN1 SSH2 SSPN ST6GALNAC4 ST8SIA5 STARD3NL STARD4 STIL STK36 STRA8 STRIP1 SUCO SULT1C3 SYTL2 SYTL4 TADA1 TADA2A TAS1R3 TAX1BP3 TBC1D2 TBC1D2B TBCD TBCE TCAIM TCOF1 TCP1 TDO2 TDRD7 TEAD1 TEC TECPR1 TENT4A TEX264 TF TGFBR1 THOP1 THPO THRB THSD7B TIAM1 TINAG TJAP1 TJP3 TKFC TLCD1 TLE1 TLR7 TM4SF18 TM4SF4 TM9SF2 TMC3 TMCO6 TMED4 TMEM129 TMEM135 TMEM140 TMEM184A TMEM184B TMEM205 TMEM255A TMEM41B TMEM45B TMEM65 TMEM86A TMPRSS2 TMSB4X TMUB2 TNFAIP1 TNFRSF13C TNFRSF1B TNFRSF9 TNIP1 TNKS2 TNNT2 TNPO1 TOR1B TPPP TPST1 TRAF7 TRAFD1 TRIM14 TRMT9B TSC22D1 TSC22D4 TSFM TSKU TSR1 TTC12 TTPA TTR TUBB2A TUBD1 TXK TXNDC15 TXNRD1 TYMS UBE2R2 UBE4B UBQLN4 UBTD1 UCK1 UGCG UGT2A1 UPP2 UQCC1 UQCC5 UQCRC1 URI1 UROC1 USP28 USP36 VASH2 VAT1 VMP1 VPS13A VPS37B VSIG4 VWCE WDPCP WDR43 WNT8B WRN WWP1 XDH XRCC6 YPEL1 YPEL5 ZBTB16 ZBTB21 ZBTB32 ZCCHC14 ZFAND2A ZGRF1 ZNF277 ZNF385B ZNF609 ZPR1 ZRANB1 ZYX
Column: 42003_2024_7370_MOESM2_ESM.xlsx-LIV_storm-Gene

Genes (387): AADAT ABHD6 ACKR3 ACLY ACSL3 ACVR1C ADAM23 ADAMTS1 ADAMTS5 ADGRG1 ADM2 ADRA1B ADRA1D AGK AGPAT2 AGTR2 AHNAK ALDH1A1 ALDOC AMOTL2 ANKDD1A ANKRD16 ANKS1A ANO5 ANXA4 APLN APOLD1 AR ARHGAP42 ARHGAP5 ARHGEF5 ARL2BP ASPA ATP2A2 AVPR1A B4GALNT1 BAHCC1 BHLHE41 BLVRA BMP5 BOLA1 BORCS6 BRWD3 BTBD8 C14orf180 C1QA C1QB C6 CA8 CAMK2B CASZ1 CC2D1A CCDC80 CCL19 CCNA2 CCND2 CD2 CD82 CDH4 CDK1 CDS1 CEBPD CENPE CENPU CENPW CERT1 CHAD CHDH CHRDL2 CIDEA CISD3 CISH CLASP2 CLIC2 CLPX CLSTN2 CMTM7 CNN2 CNTFR COMTD1 COQ6 CPEB4 CRMP1 CSRP2 CTNNA2 CTSK CYB5A CYGB CYP51A1 DAB2IP DCT DCTD DDIT4 DDR2 DDX17 DEPDC1B DHCR24 DHDDS DIO3 DIP2C DIPK1A DKK3 DLGAP5 DNM3 DPT DTX3L DUSP1 DUSP15 DUSP5 ECI2 ECRG4 EDIL3 EFEMP1 ENOX1 ENPP1 EPB41L3 EPSTI1 ERP29 ETV5 EXOSC3 FAM110B FAM135A FASN FBXL7 FBXO32 FHDC1 FKBP5 FLT4 FNIP2 FRAS1 FST GABRB1 GADD45B GADD45G GALM GALNT15 GAN GAPVD1 GBA2 GEMIN6 GET1 GLIPR2 GLIS2 GMNN GOLGA3 GPN3 GPNMB GPR27 GRB10 GRHL2 GRIN2A HEBP1 HEXA HEY1 HHIPL1 HIVEP3 HMGB2 HPGDS HS3ST1 HSD17B7 IDE IGF1 IGF1R IGFBP2 IL17RE IL18R1 IL1RAP INSIG1 IP6K2 ISYNA1 KALRN KAZALD1 KAZN KCNA3 KCNK13 KIF13A KIF21A KIF23 KIF4B KLF13 KLF9 KLHL25 KNOP1 KRT14 KY LAMC3 LANCL3 LAPTM4A LARGE2 LARP6 LDHA LGALSL LGMN LIMD2 LIPC LRATD1 LRP8 LRRC40 LRRC49 LRRC4C LY6E LZTFL1 MAFF MAGI1 MAP2K1 MARCKS MATN2 MCF2L MCM3 MCM6 MEOX2 METRNL METTL21A METTL21C MFGE8 MKNK2 MMD MMEL1 MMP16 MMP2 MORF4L1 MOSPD2 MTHFD2 MTR MXRA8 MYO1D MYO1E MYO3A NAAA NCAPH NDP NEK2 NF1 NFAM1 NFATC1 NFIX NIPA2 NKD1 NOG NPY5R NR1D1 NR1H3 NT5DC1 NT5DC3 NYAP2 OLFML3 OSGIN1 OSGIN2 OSR1 P2RY10 P2RY4 P3H2 PARD3B PCDHGC3 PCSK2 PDE2A PDGFD PDIA5 PER2 PER3 PEX3 PEX5L PGF PGM2 PHTF2 PITPNM2 PLCD1 PLEKHA6 PLEKHG3 PLEKHH3 PLG PNPLA3 PODN POSTN PPA1 PPP2CA PPP2R3A PRG4 PRKCE PRR12 PRRX1 PSD2 PTGER3 PTP4A3 PTPRT PUM1 RACGAP1 RAPGEF1 RAPGEF4 RAPH1 RASD1 RASGEF1A RASSF2 RASSF8 RBP7 REP15 RNF144A RPUSD1 RRM2 RXRG S100A10 S100B S1PR3 SBK1 SC5D SCD SDC1 SDC3 SDCBP SDSL SEMA4A SERPINB2 SERPINF1 SGK1 SGMS2 SH2B1 SHCBP1 SHOX2 SLC16A7 SLC16A9 SLC1A4 SLC22A16 SLC22A3 SLC22A5 SLC25A42 SLC36A1 SLC37A3 SLC49A3 SLC4A2 SLC6A14 SLC6A8 SPC25 SPG21 SPOCK1 SPON2 SPP1 SPRY1 SREBF1 ST6GAL2 STING1 STYXL1 SUCO SYCP1 SYNGAP1 TARS1 TEAD3 TEKT1 TESK1 TGFB2 TGFB3 TGFBI TGM2 THRB TIPE1 TLCD1 TLN1 TMC5 TMEM121 TMEM140 TMEM63C TNFAIP2 TNMD TOM1L2 TP53I11 TP53INP2 TPP1 TRAPPC14 TRIM45 TSC22D4 TSR1 UACA ULK1 UST WDR93 WIPF1 WIPI1 WNT11 WSCD1 YARS1 YJU2 ZBTB16 ZBTB32 ZDHHC8 ZFYVE9 ZHX3 ZNF106 ZSWIM5
Column: 42003_2024_7370_MOESM2_ESM.xlsx-FAT_storm-Gene

Paper: PMC11659517
